Paper: PMC7957735
Source: Rummagene, which extracts columns of genes from supplementary tables. Genes are given as human symbols even where the study used another organism, and not in the table's order.

Column: ijerph-18-02371.nxml--Unnamed_2
Caption: NGS and based on their full set, athlete’s mtDNA was assigned to HV0a1 haplogroup (**Table 9**)  Mitochondrial variants and their heteroplasmy identified in the athlete by next generation sequencing (NGS)MT-CRMT-RNR1MT-RNR2MT-ND2MT-CO1MT-ATP6MT-CO3MT-ND3MT-CYBMT-TT
Genes (6): MT-ND3, MT-ND2, MT-CYB, MT-CO1, MT-CO3, MT-ATP6
